Paper: PMC10138402
Source: Rummagene, which extracts columns of genes from supplementary tables. Genes are given as human symbols even where the study used another organism, and not in the table's order.

Column: ijms-24-07331.nxml--Unnamed_2
Caption: by >1.5 fold in CD44+ cells compared with CD44− cells (RQ: Relative Quantity RNA) (**Table 2**)  ABC transporters with expression altered by >1.5 fold in CD44+. cells compared with CD44− cells (RQ: Relative Quantity RNA)GeneABCA3ABCC9ABCD2ABCG8
Genes (5): ABCB5, ABCC12, ABCD3, ABCD4, ABCG4
